Paper: PMC12703266 (part 2 of 2)
Gene lists read by software from the paper's tables and supplementary files (Rummagene). Names were converted to human gene symbols, whatever the organism studied; row order is not kept.

Column: gutjnl-75-1-s002.pdf-28-Unnamed_4
Genes (39): APOD ATP4A ATP4B CBLIF CCKBR CCL5 CD163 CD2 CD3E CD4 CD59 CD79A CD8A CHIA COL3A1 CPA2 CXCR4 FABP4 FN1 IL7R MMP2 MUC6 MZB1 NCOR2 NKG7 PDGFRA PDGFRB PECAM1 PLVAP POSTN PRDM1 PRSS23 PTGDR2 PTPRC TAGLN TGFB1 TPM2 TSC22D3 VIM

Column: gutjnl-75-1-s002.pdf-28-Unnamed_5
Genes (39): ABCG2 ALDOB ANPEP APOB APOC3 AQP11 AQP7 CCL25 CD68 CDH17 CLDN15 CPS1 CYP4F2 CYP4F3 DNASE1 DPEP1 FABP2 FAM3B MTTP MUC17 MUC3A OAT PLIN2 PTGR1 RBP2 SI SLC15A1 SLC23A1 SLC2A2 SLC2A5 SLC3A1 SLC51A SLC51B SLC5A1 SLC6A19 SLC7A7 SLC7A9 SMIM24 VIL1

Column: gutjnl-75-1-s002.pdf-28-Small_Intestine
Genes (39): ABCG2 ADGRG4 ALDOB ANPEP APOB APOC3 BHLHA15 CCL25 CCL5 CD22 CD3E CD69 CLDN3 CLEC3B CYP4F2 DPEP1 FABP2 IL7R IL9 KLRB1 KRT8 MLN MTTP NCOR2 OAT PTGR1 RBP2 SI SLC10A2 SLC15A1 SLC23A1 SLC2A2 SLC2A5 SLC51A SLC51B SLC6A19 SLC7A9 TNFRSF18 VIL1

Column: gutjnl-75-1-s002.pdf-28-Unnamed_6
Genes (39): ALDOB ANPEP ASCL2 CCL25 CD44 CDCA7 CDH17 CDK6 CDX1 CDX2 CFTR CLDN15 CLU CPS1 DMBT1 DNASE1 DPEP1 EPCAM HMGB2 LGR5 LRIG1 MKI67 MTTP OLFM4 PCNA PROX1 RAMP1 RBP2 REG1B RGMB SI SLC38A1 SLC3A1 SLC44A3 SMOC2 SOX9 STMN1 TOP2A VIL1

Column: gutjnl-75-1-s002.pdf-29-MUC4
Genes (42): BHLHA15 CCK CCR10 CCR6 CD22 CD27 CD320 CD79A CLDN3 CLEC3B COL3A1 CXCR3 CXCR5 FABP5 FAM3D IL33R IL4 IL4R IL9 IRAG2 ITGAM LTB MMP2 MMP3 MZB1 NCOR2 NKG7 NUPR1 PDGFRA PLVAP POU2F3 PRDM1 PTGDR2 PTGS1 SDC1 SH2D6 SIGLEC8 SPINT2 TBX21 TNFRSF18 TPM2 TSC22D3

Column: gutjnl-75-1-s002.pdf-29-SLC38A2
Genes (42): ACSL3 AREG AXIN2 CCK CD79A CXCL5 CXCL6 FN1 GNPTAB ID1 IL18R1 IL1B IL33R IL4R ITGAM MMP1 MMP2 MUC4 MZB1 NUPR1 PDGFRA PDGFRB PECAM1 PLIN3 PLVAP PRSS23 PTGS1 SCNN1A SDC1 SDHB SLC2A1 SLC35A1 SLC35A2 SLC44A3 SLC5A5 SOX2 SPINT2 TGFB1 TPM1 TRAF4 TSC22D3 VIM

Column: gutjnl-75-1-s002.pdf-29-RGMB
Genes (42): ACTA2 AQP5 CA12 CCL20 CDCA7 CDK6 CHIA CXCR4 GNPTAB HMGCR ID1 IL1B IL4R IRF8 ITGAM KIT KRT18 KRT8 LMNA LRIG1 MUC4 MZB1 PKP2 PLIN3 POSTN PROM1 PRSS23 SCNN1A SDHB SLC2A10 SLC35A1 SLC37A4 SLC38A2 SLC39A7 SLC44A1 SLC44A3 SMIM24 SOX2 SPDEF TPM1 TRAF4 TSC22D3

Column: gutjnl-75-1-s002.pdf-29-SPINT2
Genes (42): APOD BHLHA15 CCKBR CCL21 CCR10 CD22 CD27 CD320 CD79A CDK6 CLEC3B CLEC9A COL3A1 CTLA4 FABP4 FCER1A FN1 ICAM2 IL17A IL21 IL4 IL9 INSL5 KIT MMP2 MMP3 MZB1 PDGFRA PTGDR2 PTGS1 RARRES2 SELL SLC2A10 SLC39A8 SLC5A1 SOX2 SYP TAGLN TCN2 TGFB1 TNFRSF18 TPM2

Column: gutjnl-75-1-s002.pdf-29-ALDOB
Genes (42): AQP3 BHLHA15 BIRC3 CCL21 CCR10 CD19 CD22 CD27 CD320 CD79A CLDN3 CLEC3B COL3A1 CPA3 CXCR3 CXCR5 FABP4 FOXP3 ID3 IL33R IL4 IL9 LGR5 LTB MS4A1 MS4A2 MUC1 MZB1 PDGFRA PECAM1 PTGDR2 RARRES2 SDHB SIGLEC8 SLC38A2 SMOC2 SOX2 SYP TBX21 TCN2 TNFRSF18 TPSAB1

Column: gutjnl-75-1-s002.pdf-29-KIT
Genes (42): CA4 CCL21 CCR4 CD14 CD19 CD22 CD27 CD320 CD33 CD38 CD69 CD86 CLEC10A CLEC3B CPA3 CTLA4 FBLN2 FCER1A FCER1G HDC ICAM2 ID3 IL10 IL2RA IL33R IRAG2 IRF4 ITGAE ITGAM KLRB1 KLRD1 LTB MS4A1 MS4A2 PTGS1 RARRES2 SLFN12L TBX21 TIGIT TNFRSF18 TPSAB1 TYROBP

Column: gutjnl-75-1-s002.pdf-29-PLIN3
Genes (41): ACAT1 ADGRG4 AQP3 BEST4 BHLHA15 CCL21 CCL23 CCL5 CCR10 CD2 CD22 CD320 CD3E CD69 CD79A CD8A CDX2 CLDN3 CLEC3B CXCR3 CXCR5 IL4 IL7R IL9 KLRB1 LCT LTB MLN MUC2 NCOR2 NKG7 OTOP2 SH2D6 SIGLEC8 SLC10A2 SLC26A2 SLC37A4 SYP TBX21 TCN2 TNFRSF18

Column: gutjnl-75-1-s002.pdf-29-TBX21
Genes (41): ADGRE1 BEST4 CCL21 CCR10 CCR3 CD19 CD2 CD27 CD320 CD79A CLEC10A CLEC4C CLEC9A CXCR3 CXCR5 EOMES FBLN2 FOXP3 ICOS IFNG IL10 IL11 IL17A IL2 IL21 IL24 IL2RA IL33R IL4 INSL5 KLRD1 LCT LTB MS4A1 NCR1 NKG7 OTOP2 SH2D6 SIGLEC8 TAS1R3 TYROBP

Column: gutjnl-75-1-s002.pdf-29-HES6
Genes (42): ABCA4 ADGRE1 ADGRG4 ATOH1 CCL21 CCR3 CCR4 CCR7 CD1C CD86 CLEC4C CPA3 FABP2 FAM3B GNAT3 ICAM2 ICOS IFITM2 IL17A IL18R1 IL24 IL5 IL6 IRAG2 IRF8 LCT MLN MS4A2 NMB OAT POU2F3 PPA1 PTGDR2 SELL SH2D6 SLC2A2 SLC2A5 SLC37A4 SLC5A1 SYP TIGIT TPSAB1

Column: gutjnl-75-1-s002.pdf-30-FOXP3
Genes (16): ADGRE1 APOC1 CCR3 CD19 ICAM2 IFNG IL10 IL11 IL17A IL5 IRF4 KLRD1 NCR1 PRSS23 TAS1R3 TYROBP

Column: gutjnl-75-1-s002.pdf-30-TPSAB1
Genes (17): ADGRE1 APOC1 CD163 CPA3 FCER1G ICAM2 IL11 IRAG2 IRF4 ITGAE LTB MMP3 NMB PRDM1 PTGDR2 SELL SLC39A7

Column: gutjnl-75-1-s002.pdf-30-HDC
Genes (17): AXIN2 BHLHE40 CD320 CD79A CPA3 CXCL6 IL18R1 ITGAE LTB OST4 PLVAP RORC SELL SLC35A2 TNFRSF18 TPSAB1 VIM

Column: gutjnl-75-1-s002.pdf-30-FBLN2
Genes (17): CCR3 CD19 CD1C CLDN3 CXCR5 FOXP3 IL10 IL2 IL24 IL5 LTB NCR1 NMB SH2D6 SIGLEC8 TBX21 TPSAB1

Column: gutjnl-75-1-s002.pdf-30-IL11
Genes (17): CCR3 CXCL13 FBLN2 FCER1A IFNG IL10 IL17A IL2 IL21 IL2RA IRF4 NCR1 OTOP2 PDGFRB SH2D6 TAS1R3 TYROBP

Column: gutjnl-75-1-s002.pdf-30-EOMES
Genes (17): ADGRE1 BHLHA15 CCR10 CCR3 CLEC9A CXCR3 CXCR5 FOXP3 ICOS IFNG IL11 IL21 IL4 IL9 NCR1 SELL SIGLEC8

Column: gutjnl-75-1-s002.pdf-30-CCK
Genes (17): ADGRE1 BIRC3 CCR3 CD19 CD27 CLEC9A FBLN2 FOXP3 IFNG IL10 IL17A IL24 IL33R ITGAE MS4A1 NCR1 TAS1R3

Column: gutjnl-75-1-s002.pdf-30-FCER1A
Genes (17): ABCA4 APOC1 AQP8 ATOH1 BEST2 CCR7 CD1C CD33 CD8A CHIA CTLA4 CXCL13 IL1A IL5 MS4A2 RARRES2 TAC1

Column: gutjnl-75-1-s002.pdf-30-CTLA4
Genes (16): AXIN2 CD27 CXCR5 EOMES FBLN2 FCER1G FOXP3 IL1A IL2 IL21 IL33R IL9 KLRB1 MZB1 NCR1 SIGLEC8

Column: gutjnl-75-1-s002.pdf-31-Unnamed_1
Genes (22): ABCG2 ALDOB ANPEP ANXA10 CD68 CDH17 CDX1 CEACAM5 CYP4F3 FABP2 IL1B IL1R2 KRT8 MUC17 MUC3A OAT REG4 SI SLC35A3 SMIM24 TFF2 VIL1

Column: gutjnl-75-1-s002.pdf-31-Unnamed_2
Genes (22): ANO1 ANXA10 ATP2A3 CDH17 CDX1 CLDN18 CPS1 FABP2 FABP5 FOXQ1 FUT4 IL1R2 KRT18 KRT8 LEFTY1 MUC17 MUC3A OAT REG4 SLC35A3 TFF2 VIL1

Column: gutjnl-75-1-s002.pdf-31-Unnamed_3
Genes (20): ANPEP AQP5 CCL20 CD24 CDH17 CDX2 CFTR CXCL1 CXCL2 EPCAM IFITM2 MUC1 MUC17 MUC4 OLFM4 PPA1 REG4 SDC1 SLC35A3 TACSTD2

Column: gutjnl-75-1-s002.pdf-31-Unnamed_4
Genes (22): ACSL3 AQP5 ASCL2 AXIN2 CCL20 CFTR CXCL5 EPCAM FAM3B FN1 HES6 MUC1 MUC5B PPA1 PROM1 PROX1 SCNN1A SDC1 SLC35A2 SOX2 TACSTD2 WFDC2

Column: gutjnl-75-1-s002.pdf-32-FABP2
Genes (41): ABCG2 ACAT1 ACTA2 ANPEP AQP7 AREG ATP2A3 BEST2 BEST4 CCL23 CCL5 CD14 CD24 CD3E CFTR GNPTAB ID1 IL4R INSL5 MUC4 MUC5B NCOR2 OTOP2 PDGFRA PLIN3 POSTN PRDM1 PROM1 PRSS23 SLC15A1 SLC2A1 SLC35A1 SLC35A3 SLC38A1 SLC39A8 SLC44A1 SLC51A SLC51B TCN2 TPM1 VIM

Column: gutjnl-75-1-s002.pdf-32-TPM1
Genes (42): ACAT1 ACSL3 ACTA2 ALDH2 ASCL2 ATOH1 ATP2A3 AXIN2 BEST2 CA1 CA12 CCL20 CCL5 CDCA7 COL3A1 DNASE1 FN1 INSL5 LGR5 LRIG1 MMP2 MUC17 PKP2 PROM1 PROX1 RARRES2 RGMB RORC SCNN1A SCNN1B SDC1 SDHB SI SLC35A1 SLC35A3 SLC38A1 SLC44A3 SMOC2 SOX9 TAGLN VIM WFDC2

Column: gutjnl-75-1-s002.pdf-32-CLDN18
Genes (42): ALDH2 APOB AQP7 AREG ATP2A3 BEST4 BHLHE40 CA1 CCL23 CD24 CD59 CEACAM7 CLDN15 CPS1 CYP4F2 EPCAM FAM3B FAM3D FUT4 GKN2 HMGCR ID1 ID3 MTTP MUC12 PDGFRA PLIN3 POSTN PTGR1 PTGS1 SCNN1A SDC1 SLC15A1 SLC2A1 SLC35A1 SLC3A1 SLC6A19 SLC7A7 SLC7A9 SLC9A2 SPINT2 TPM1

Column: gutjnl-75-1-s002.pdf-32-HMGCR
Genes (42): ACAT2 ACSL3 ACTA2 ALDH2 ALDOB BHLHE40 CCL23 CD24 CD68 CEACAM5 CFTR CLDN15 CYP4F3 FAM3D GKN2 ID3 IL1B IRF8 LMNA MUC12 MUC2 OST4 PLIN3 POSTN PROM1 RORC SCNN1A SDC1 SDHB SI SLC2A10 SLC35A1 SLC35A2 SLC38A2 SLC39A7 SLC44A1 SLC44A3 SLC9A2 SMIM24 SPINT2 TACSTD2 TPM1

Column: gutjnl-75-1-s002.pdf-32-LMNA
Genes (42): ACSL3 ACTA2 AQP3 AXIN2 CD24 CDK6 CDX1 CFTR CLDN15 CPS1 DMBT1 FOXQ1 FUT4 GNPTAB HES6 HMGCR IL4R IRF8 KRT8 LRIG1 MUC6 OST4 PLIN2 PPA1 PROM1 PROX1 RAMP1 REG4 SCNN1A SLC2A1 SLC35A2 SLC37A4 SLC39A7 SLC44A3 SLC7A7 SOX2 SOX9 SPDEF SPINT2 TPM1 TPM2 TRAF4

Column: gutjnl-75-1-s002.pdf-32-VIL1
Genes (42): ACAT1 ACAT2 ACTA2 ADGRE1 APOC1 ATP2A3 BHLHE40 CCK CD320 CDX1 CLDN15 CLEC10A CLEC3B CLU CPA3 EPCAM GNAT3 HMGCR ID3 IL11 IL18R1 IL1R2 IRF8 LEFTY1 LMNA MMP1 MUC17 MUC3A MUC5B OLFM4 OST4 PKP2 SDC1 SDHB SLC35A1 SLC37A4 SLC38A1 SLC9A2 SPINT2 TPM2 TPSAB1 TYROBP

Column: gutjnl-75-1-s002.pdf-32-SLC38A1
Genes (42): AQP3 ASCL2 BHLHE40 CA12 CCR4 CCR7 CD44 CD86 CDCA7 CDK6 CDX1 CPS1 FBLN2 FUT4 GNPTAB HDC HMGB2 ICAM2 IL17A IL1A IL24 IL6 LEFTY1 LGR5 LRIG1 MLN MUC3A MUC6 NMB OST4 PKP2 POU2F3 PROM1 RAMP1 REG1B SLC2A1 SLC35A2 SLC39A7 SLC5A1 SOX9 TIGIT TOP2A

Column: gutjnl-75-1-s002.pdf-32-TSC22D3
Genes (42): APOD AQP3 ATP2A3 CCR6 CD68 CDCA7 CDK6 CEACAM5 CXCL1 CXCL2 CXCL6 CXCR4 DNASE1 FOXQ1 HMGB2 IL4R LEFTY1 LGR5 LMNA LRIG1 MKI67 MUC4 PCNA PLIN2 PRSS23 RORC SLC2A10 SLC38A1 SLC39A7 SLC39A8 SLC44A1 SLC44A3 SLC5A1 SLC7A7 SOX9 SPDEF SPINT2 STMN1 TOP2A TPM1 TPM2 VIL1

Column: gutjnl-75-1-s002.pdf-32-CDX1
Genes (42): APOC3 APOD AQP11 AQP7 CA4 CCL20 CCL23 CCL25 CCR6 CD68 CDX2 CEACAM5 CLDN15 CYP4F2 DNASE1 IL4R IRF8 KRT8 MMP1 MUC2 MUC5B OAT PLIN3 PROX1 RBP2 REG4 SDC1 SDHB SLC2A1 SLC2A2 SLC2A5 SLC37A4 SLC39A7 SLC51A SLC51B SLC5A1 SLC6A19 SLC9A2 SPINT2 TCN2 TRAF4 TSC22D3

Column: gutjnl-75-1-s002.pdf-32-VIL1_1
Genes (42): ACAT1 ACAT2 ACTA2 ALDH2 ANO1 ANXA10 AQP11 AREG CA1 CD68 CDX2 CFTR CLU CYP4F3 EPCAM HMGCR IL4R KRT18 KRT8 LMNA MMP1 MTTP MUC12 MUC2 MUC3A OLFM4 PCNA PTGR1 RAMP1 RBP2 SATB2 SDC1 SDHB SLC2A1 SLC2A5 SLC37A4 SLC38A1 SLC3A1 SLC6A19 SLC7A7 SLC7A9 SLC9A2

Column: gutjnl-75-1-s002.pdf-33-MZB1
Genes (33): ATOH1 BHLHA15 CCL20 CD163 CD2 CD22 CD38 CD4 CD69 CD79A CD8A CLDN3 CXCR3 CYP4F3 FCER1G IL7R IRF4 ITGAE KLRD1 MUC17 NCR1 NKG7 NUPR1 PTGDR2 PTPRC RARRES2 SDHB SLC9A2 SLFN12L TBX21 TGFB1 TIGIT TYROBP

Column: gutjnl-75-1-s002.pdf-33-PTPRC
Genes (33): CCL21 CD14 CD163 CD19 CD2 CD3E CD4 CD44 CD8A CXCR3 DPEP1 FCER1A FCER1G GNAT3 HES6 HMGB2 IL4R IL7R IRAG2 ITGAE KLRD1 NCOR2 NKG7 PDGFRB PPA1 PTGDR2 SH2D6 SLC2A10 SPINT2 TAC1 TGFB1 TIGIT TYROBP

Column: gutjnl-75-1-s002.pdf-33-MMP2
Genes (33): ACTA2 ADGRE1 ADGRG4 AQP11 BHLHA15 CCR10 CCR6 CD22 CLDN3 CLEC3B CXCR3 IL18R1 IL4 IL4R IL9 IRF8 KRT18 LTB MLN MMP1 MUC2 PTGDR2 RORC SDHB SIGLEC8 SLC10A2 SLC2A10 SLC35A2 SLC38A2 SLC39A7 SLC44A1 SLC51B TPM2

Column: gutjnl-75-1-s002.pdf-33-SLC38A1
Genes (34): ACAT1 AREG CCK CCR6 CD320 CD59 COL3A1 CPA3 EPCAM GNPTAB HES6 ID1 IL18R1 IL4R MLN MMP2 MUC1 MUC4 PDGFRA PKP2 PPA1 PTGDR2 PTGR1 PTGS1 SATB2 SLC2A1 SLC37A4 SLC3A1 SLC6A19 SLC7A7 SPDEF TPM2 TPSAB1 TRAF4

Column: gutjnl-75-1-s002.pdf-33-SLC9A2
Genes (34): ACAT1 APOD AQP7 ASCL2 ATP2A3 CA4 CCR6 CCR7 CDH17 CDX2 CLU COL3A1 CXCL5 CXCR4 DNASE1 EOMES FN1 HDC HPGDS IL18R1 ITGAM MMP1 NMB PKP2 PLIN3 PTGR1 RGMB SLC38A2 SLC39A8 SLC3A1 SMIM24 SYP TACSTD2 TSC22D3

Column: gutjnl-75-1-s002.pdf-33-CD33
Genes (33): BHLHA15 CCR10 CCR3 CCR4 CD19 CD22 CD38 CD4 CLDN3 CXCR3 CXCR5 FABP4 FOXP3 ICOS IFNG IL10 IL2 IL21 IL24 IL2RA IL33R IL4 IL5 IL9 MLN MMP3 MS4A1 MS4A2 NCR1 SIGLEC8 TAC1 TACSTD2 TBX21

Column: gutjnl-75-1-s002.pdf-33-CD33_1
Genes (33): ABCA4 ADGRE1 ADGRG4 CCR10 CCR3 CD19 CD1C CD27 CLDN3 CLEC4C CLEC9A CTLA4 CXCL6 CXCR5 FCER1A FOXP3 GATA3 GNAT3 ICOS IFNG IL2 IL21 IL2RA IL4 IL5 IL9 MMP1 NCR1 PCNA SELL SIGLEC8 SLC38A2 SLFN12L

Column: gutjnl-75-1-s002.pdf-33-SLC2A1
Genes (33): ACAT2 ALDH2 ANO1 BHLHE40 CD24 CD44 CD59 CEACAM7 COL3A1 GATA3 GNPTAB HDC IL18R1 IRF8 MUC6 OAT OST4 PDGFRB PECAM1 PKP2 PLIN3 RAMP1 RARRES2 SDHB SLC35A1 SLC37A4 SLC38A2 SMIM24 SOX8 SYP TAGLN TCN2 TRAF4

Column: gutjnl-75-1-s002.pdf-33-SLC38A1_1
Genes (34): ACTA2 ADGRG4 ALDH2 ANO1 AQP3 AQP5 ATP2A3 BEST4 BIRC3 CCK CCR7 CD274 CEACAM7 DPEP1 EREG HDC HMGCR HPGDS ID1 IL18R1 IL1A IL6 MLN MUC12 OST4 RORC SATB2 SLC23A1 SLC35A2 SLC35A3 SPDEF TAS1R3 TPM1 TPM2

Column: gutjnl-75-1-s002.pdf-33-MLN
Genes (34): ADGRE1 ADGRG4 CCL23 CCR10 CCR6 CD69 CDCA7 CXCL13 FOXQ1 GNAT3 GNPTAB HDC IFNG IL11 IL18R1 IL5 IL9 MS4A2 OST4 PKP2 PLIN2 PLIN3 PROM1 SH2D6 SLC35A1 SLC39A7 SLC39A8 SLC44A1 SLC51A SLC5A1 SLFN12L TPM1 TPM2 TRAF4

Column: gutjnl-75-1-s002.pdf-34-Cancer_specific_cluster
Genes (5): AREG CEACAM5 CXCL5 KRT18 KRT8

Column: gutjnl-75-1-s002.pdf-34-Unnamed_1
Genes (5): BHLHE40 BIRC3 CCL20 CXCL1 CXCL2

Column: gutjnl-75-1-s002.pdf-34-Unnamed_2
Genes (5): CLU CPS1 DMBT1 MUC6 REG1B

Column: gutjnl-75-1-s002.pdf-34-Unnamed_3
Genes (5): ANXA10 KRT8 MUC17 MUC3A REG4

Column: gutjnl-75-1-s002.pdf-34-Unnamed_4
Genes (5): ANPEP CLDN18 SLC44A1 SOX2 TACSTD2

Column: gutjnl-75-1-s002.pdf-34-Unnamed_5
Genes (5): CLDN15 MUC17 MUC2 MUC3A SI

Column: gutjnl-75-1-s002.pdf-34-Unnamed_6
Genes (5): ANPEP CLDN18 MUC1 MUC3A TFF2

Column: gutjnl-75-1-s002.pdf-34-Unnamed_7
Genes (5): AXIN2 PLIN2 PROM1 PROX1 SDC1

Column: gutjnl-75-1-s002.pdf-34-Unnamed_8
Genes (5): ALDOB CCL25 MTTP RBP2 SLC5A1

Column: gutjnl-75-1-s002.pdf-36-CXCL2
Genes (42): ACAT2 ACTA2 AQP3 AXIN2 BHLHE40 BIRC3 CD274 CDCA7 CDK6 CXCL1 CXCL6 EREG FCER1G FOXQ1 GNPTAB HMGB2 ID1 IFITM2 LMNA MKI67 MUC5B NUPR1 OST4 PCNA PMAIP1 PPA1 PRDM1 PROX1 PTPRC SDHB SLC2A1 SLC38A1 SLC38A2 SLC39A8 SOX2 SOX8 SOX9 STMN1 TACSTD2 TNFRSF19 TOP2A TSC22D3

Column: gutjnl-75-1-s002.pdf-36-CD44
Genes (42): ACSL3 ACTA2 CCL5 CD24 CD274 CD38 CD59 CFTR CLDN18 COL3A1 DMBT1 FCER1G FN1 FOXQ1 HMGB2 ID1 IFITM2 IL4R IRF8 KRT18 KRT8 MKI67 MMP1 MUC1 NCOR2 OLFM4 PCNA PECAM1 PMAIP1 POSTN PPA1 PRDM1 PRSS23 PTPRC SLC35A2 SOX9 SPINT2 STMN1 TACSTD2 TGFB1 TPM1 VIM

Column: gutjnl-75-1-s002.pdf-36-CD44_1
Genes (42): ACAT1 ACAT2 ACSL3 ALDH2 ANXA10 ASCL2 AXIN2 CDCA7 CDK6 CFTR CLDN18 FABP5 FAM3D HMGB2 HMGCR ID3 IL1B IRF8 KIT LGR5 LMNA LRIG1 MKI67 MUC5B OAT OLFM4 OST4 PCNA PPA1 PROM1 PTGR1 RAMP1 REG4 RGMB RORC SLC37A4 SLC44A3 SLC9A2 SOX9 STMN1 TOP2A TPM2

Column: gutjnl-75-1-s002.pdf-36-TFF2
Genes (42): ACAT2 ALDH2 ALDOB ANO1 ATP2A3 CD24 CD68 CDH17 CDX1 CLDN18 CPS1 CYP4F2 CYP4F3 EPCAM FABP2 FABP5 FAM3D FOXQ1 HMGCR IL1B IL1R2 IRF8 KRT18 MUC1 MUC12 MUC4 MUC5B OAT PKP2 PPA1 PROM1 RORC SLC35A1 SLC35A2 SLC35A3 SLC38A2 SLC39A7 SLC44A1 SLC9A2 SMIM24 SPINT2 VIL1

Column: gutjnl-75-1-s002.pdf-36-STMN1
Genes (42): ABCG2 ACAT2 ANO1 BIRC3 CA4 CCL20 CCR6 CD44 CDX2 CXCL2 CXCL5 EPCAM FABP5 FAM3B FOXQ1 FUT4 HMGB2 HMGCR IL18R1 IRF8 LRIG1 MKI67 MUC1 MUC3A OST4 PCNA PKP2 PTGR1 RAMP1 SDHB SLC35A3 SLC39A7 SLC3A1 SLC44A3 SLC6A19 SLC9A2 SMIM24 SOX9 TFF2 TOP2A TRAF4 VIL1

Column: gutjnl-75-1-s002.pdf-36-MUC12
Genes (42): ABCG2 ALDH2 ALDOB ANPEP APOB APOC3 ATOH1 ATP2A3 CD68 CDH17 CDK6 CDX1 CDX2 CEACAM5 COL3A1 CYP4F2 CYP4F3 DNASE1 DPEP1 EPCAM FABP2 FAM3B FAM3D MTTP MUC5B OAT PROM1 RBP2 REG4 SCNN1A SLC15A1 SLC35A3 SLC3A1 SLC51B SLC5A1 SLC7A7 SLC7A9 SMIM24 SYP TAGLN VIL1 VIM

Column: gutjnl-75-1-s002.pdf-36-TACSTD2
Genes (42): ACAT2 ALDH2 ANO1 BIRC3 CA4 CCL20 CCR6 CDX2 CEACAM5 CXCL1 CXCL2 CXCL5 FABP5 FAM3B FOXQ1 FUT4 GKN2 IFITM2 IL18R1 IL1B IL1R2 KRT18 MKI67 MUC5B PKP2 SDHB SLC2A1 SLC35A2 SLC35A3 SLC39A7 SLC3A1 SLC44A1 SLC44A3 SLC5A5 SLC6A19 SLC7A7 SLC9A2 SMIM24 SOX2 STMN1 TPM1 TRAF4

Column: gutjnl-75-1-s002.pdf-36-CYP4F3
Genes (42): ACAT1 ACSL3 ANO1 APOD ASCL2 ATP2A3 CD44 CDCA7 CDK6 DMBT1 DPEP1 EPCAM FAM3B HMGB2 LGR5 MKI67 MMP2 MUC6 NUPR1 OST4 PCNA PMAIP1 PRSS23 PTGR1 REG1B RORC SCNN1A SDHB SLC2A1 SLC2A10 SLC35A2 SLC38A1 SLC38A2 SLC39A8 SLC44A1 SOX2 STMN1 TACSTD2 TNFRSF19 TOP2A TPM2 WFDC2

Column: gutjnl-75-1-s002.pdf-36-SI
Genes (42): ABCG2 ANPEP APOB AQP11 BIRC3 CD68 CDH17 CDX1 CDX2 CLDN15 CPS1 CYP4F2 CYP4F3 DMBT1 DNASE1 DPEP1 EPCAM FABP2 FAM3B IRF8 MMP1 MUC17 MUC3A OAT OLFM4 PLIN2 PTGR1 RAMP1 REG1B REG4 SLC15A1 SLC2A2 SLC2A5 SLC37A4 SLC3A1 SLC51A SLC51B SLC6A19 SLC7A7 SLC7A9 SMIM24 VIL1

Column: gutjnl-75-1-s002.pdf-37-CCL5
Genes (42): ACAT1 ACSL3 AQP7 CD14 CD163 CD2 CD38 CD59 CD69 CD86 CD8A CEACAM7 CLEC4C CLEC9A CXCL13 CXCR4 FABP4 FN1 GATA3 GNAT3 HDC IFNG IL1A IL2 IL21 IL2RA IL6 IL7R IRAG2 KLRB1 KLRD1 LRIG1 NCOR2 NKG7 PKP2 SATB2 SLC26A2 SLC37A4 SLC39A7 TAC1 TIGIT TRAF4

Column: gutjnl-75-1-s002.pdf-37-CD2
Genes (42): ACAT1 APOC1 AREG AXIN2 CD14 CD163 CD3E CD4 CD68 CD86 CD8A CDCA7 CDK6 CEACAM7 CTLA4 CXCL13 CXCR4 FUT4 GATA3 IL18R1 IL2RA IL6 ITGAE ITGAM LMNA MUC4 MZB1 NKG7 OST4 PDGFRB PLIN3 PLVAP SLC2A1 SLC37A4 SLC44A1 SLC5A1 TCN2 TIGIT TNFRSF19 TOP2A TRAF4 TSC22D3

Column: gutjnl-75-1-s002.pdf-37-MUC1
Genes (42): ACTA2 AQP11 ATOH1 CA12 CBLIF CCKBR CCR10 CDX2 CLEC10A CXCL2 CXCR4 DNASE1 FOXQ1 GATA3 HDC HES6 IL4R ITGAE KLRB1 LEFTY1 MMP1 MUC4 PKP2 PLIN2 POU2F3 SATB2 SCNN1A SDHB SLC26A2 SLC2A10 SLC35A1 SLC35A3 SLC38A2 SLC39A7 SLC5A1 SMOC2 SPDEF SYP TAGLN TNFRSF19 TRAF4 TSC22D3

Column: gutjnl-75-1-s002.pdf-37-FUT4
Genes (42): ABCA4 ABCG2 ADGRG4 AQP7 BHLHE40 CA1 CA12 CCK CCL23 CCR3 CCR6 CDX2 CEACAM5 CEACAM7 CFTR CLDN3 CLEC10A FABP4 GKN2 HDC IL10 IL18R1 IL5 LMNA MUC2 NUPR1 OST4 PLIN3 PTGS1 SATB2 SCNN1A SDHB SI SLC2A1 SLC2A10 SLC38A1 SLC44A3 SLC51B SPDEF TACSTD2 TAS1R3 TRAF4

Column: gutjnl-75-1-s002.pdf-37-SLC37A4
Genes (42): ACAT1 ACSL3 ACTA2 ALDH2 ASCL2 CD24 CDCA7 CDK6 CEACAM5 CXCL1 CYP4F3 DMBT1 DNASE1 GNPTAB HDC HES6 IFITM2 IL1R2 IL4R ITGAM KRT18 LMNA MUC5B PLIN2 PLIN3 PMAIP1 PTPRC REG4 RGMB RORC SATB2 SCNN1A SDC1 SLC2A1 SLC35A1 SLC35A2 SLC5A5 SLC7A7 SLFN12L SPINT2 SYP TPM1

Column: gutjnl-75-1-s002.pdf-37-CCL25
Genes (42): ABCA4 ADGRG4 APOC1 AQP11 AQP7 BEST2 CCL21 CCL5 CD19 CD2 CD33 CPA3 CXCR3 FBLN2 FCER1A GNAT3 IFNG IL24 IL4R IL7R LCT MLN MMP2 PDGFRB PECAM1 PLIN2 POSTN PROX1 PTGDR2 SDC1 SLC10A2 SLC23A1 SLC2A2 SLC2A5 SLC39A7 SLC44A1 SLC51A SLC6A19 TAC1 TPM1 TPSAB1 TYROBP

Column: gutjnl-75-1-s002.pdf-37-REG4
Genes (42): ABCG2 ACTA2 CD24 CD274 CD44 CD68 CD8A CDK6 CYP4F3 EPCAM HDC HMGB2 HMGCR IL4R IL7R IRF8 ITGAM KLRB1 KRT8 LMNA LRIG1 MUC17 OST4 PCNA PLIN2 PLIN3 PMAIP1 PRSS23 PTGR1 PTPRC RAMP1 SATB2 SCNN1A SLC2A10 SLC35A1 SLC37A4 SLC7A9 SLFN12L SOX9 TOP2A TPM2 VIL1

Column: gutjnl-75-1-s002.pdf-37-HES6
Genes (42): ABCG2 ALDH2 AQP3 BHLHE40 CCL20 CD68 CDX1 CFTR CLU CXCL5 CYP4F2 DNASE1 FCER1G FN1 HDC HMGCR ID3 IFITM2 IL18R1 IL4R IRF8 LMNA LRIG1 MUC1 NMB OAT PKP2 POU2F3 PPA1 PTGS1 SLC37A4 SLC44A3 SLC5A1 SLC9A2 SMOC2 SOX9 SYP TCN2 TPM1 TRAF4 TSC22D3 VIL1

Column: gutjnl-75-1-s002.pdf-37-RGMB
Genes (42): ACTA2 ADGRG4 ALDH2 APOC3 AQP3 AQP7 CCL20 CCR6 CFTR CLU CPA3 CXCL2 FAM3D FUT4 IL18R1 IL4R LRIG1 MMP2 MUC12 MUC2 NCOR2 OST4 PDGFRA PKP2 PLIN3 POSTN PRDM1 PROX1 PTGDR2 RORC SDHB SLC23A1 SLC26A2 SLC35A3 SLC44A3 SMOC2 SYP TAGLN TCN2 TPM1 TPSAB1 TRAF4

Column: gutjnl-75-1-s002.pdf-38-TRDC
Genes (8): CD33 CD3E CD4 CTLA4 IL10 IL5 TGFB1 TPM2

Column: gutjnl-75-1-s002.pdf-38-TYROBP
Genes (8): CD69 CD79A FBLN2 FOXP3 IFNG IL7R SLFN12L TAGLN

Column: gutjnl-75-1-s002.pdf-38-NMB
Genes (8): APOC1 CD320 CXCL13 FABP4 IL2 IL7R SLC39A8 SLFN12L

Column: gutjnl-75-1-s002.pdf-38-IL4R
Genes (7): CCR4 CD19 CD33 IL1A IL24 MMP3 MS4A2

Column: gutjnl-75-1-s002.pdf-38-SLC7A9
Genes (8): FCER1G GATA3 KLRB1 NCOR2 PRSS23 SLC10A2 SLC2A10 TPM2

Column: gutjnl-75-1-s002.pdf-38-IL6
Genes (8): BHLHA15 CD3E CLDN3 CLEC3B FOXP3 ICOS IL5 POU2F3

Column: gutjnl-75-1-s002.pdf-38-CD86
Genes (8): CD1C CD2 CD69 FCER1G GATA3 NCOR2 PTGS1 SPINT2

Column: gutjnl-75-1-s002.pdf-38-SLC39A7
Genes (8): ACAT2 AQP7 ATOH1 COL3A1 IL6 PECAM1 RGMB SOX8

Column: gutjnl-75-1-s002.pdf-38-ATOH1
Genes (8): ASCL2 CD274 CD8A IFITM2 LGR5 MLN PMAIP1 SLC39A7
